Gene lists read by software from the paper's tables and supplementary files (Rummagene). Names were converted to human gene symbols, whatever the organism studied; row order is not kept.

Genes (9): ABO, DPP9, FYCO1, IFNAR2, IL10RB, LZTFL1, OAS1, OAS3, XCR1
Column: 41467_2021_24824_MOESM10_ESM.xlsx-Sheet1-Supplementary_Data_8_Comparing_effect_size_estimates_of_genes_that_were_significant_using_both_eTWAS_and_spTWAS
Caption: with 5/9 genes showing greater signals on average (p value <0.05/9; see Supplementary Data **8**)  Supplementary Data 8

Genes (10): ABO, DPP9, FYCO1, IFNAR2, IL10RB, KEAP1, LZTFL1, OAS1, OAS3, XCR1
Column: 41467_2021_24824_MOESM7_ESM.xlsx-Sheet1-Unnamed_12
Caption: 2 and Supplementary Data 4 when restricted to leading GWAS index variants (p value <0.0**5**)  Supplementary Data 5

Genes (20): ABO, CCR1, CCR2, CCR3, CCR5, CCR9, CCRL2, CXCR6, DPP9, FOXP4, FYCO1, IFNAR2, IL10RB, LZTFL1, OAS1, OAS3, PGLS, SLC6A20, WNT3, XYLT1
Column: 41467_2021_24824_MOESM6_ESM.xlsx-Sheet2-Supplementary_Data_4_Allelic_imbalance_results_for_genes_using_leading_GWAS_variants_or_closest_proxy_within_1Mb_region; 41467_2021_24824_MOESM3_ESM.xlsx-Sheet1-Unnamed_1
Caption: with three genes (ABO, OAS3, and IL10RB; see Supplementary Fig. 2 and Supplementary Data **4**)  Supplementary Data 4

Paper: PMC8316582
